Paper: PMC9271745 (part 1 of 11)
Source: Rummagene, which extracts columns of genes from supplementary tables. Genes are given as human symbols even where the study used another organism, and not in the table's order.

Column: Table_1.xlsx-AD-Unnamed_1
Caption: gene cluster containing the gene or process of interest can be extracted from the **Supplementary Data**  Click here for additional data file
Genes (29): ALPK2, BZW2, CHRM4, CHRNA2, CHRNE, CLNK, ECHDC3, ETF1, FAM180B, FBXL7, KBTBD4, LEMD2, LRP4, MLN, NDUFAF6, NDUFAF7, NDUFS3, PAK2, PFDN1, PSMA1, PSMC3, PSMF1, PTPMT1, RAPSN, SCIMP, SPPL2A, TRH, TSPAN13, USP6NL

Column: Table_1.xlsx-AD-Unnamed_2
Caption: gene cluster containing the gene or process of interest can be extracted from the **Supplementary Data**  Click here for additional data file
Genes (6): CACNA1G, CACNA2D3, CATSPERB, KCNN2, KCNN3, SLC8A1

Column: Table_1.xlsx-AD-Unnamed_3
Caption: gene cluster containing the gene or process of interest can be extracted from the **Supplementary Data**  Click here for additional data file
Genes (50): ABCA1, ACE, ACSL6, ADAM10, APH1B, APOB, APOC1, APOC2, APOC4, APOE, APP, BCHE, CDC42EP3, CDC42SE2, CDR2L, CHST1, COL25A1, DGKZ, DNER, FANCD2OS, GPC6, HS3ST1, LIPC, LIPG, MAPK8IP1, MAPT, MOBP, NFIA, NFIB, NFIC, NR1H3, NR3C2, PLOD3, PRDM2, PTPRG, RAPGEF6, RHBDF1, RIMBP2, SCARB1, SERINC5, SH2D4B, SLC39A13, TGM6, TMEM106B, TOMM40, TSPAN14, TSPOAP1, VLDLR, VSNL1, ZNF30

Column: Table_1.xlsx-AD-Unnamed_4
Caption: gene cluster containing the gene or process of interest can be extracted from the **Supplementary Data**  Click here for additional data file
Genes (65): ALCAM, ALPK3, ARHGAP1, ARHGAP23, BSG, CASP3, CCDC85C, CDH1, CDH5, CDON, CLEC3B, CREB3L1, CSTPP1, CTNNA2, CYCS, CYP51A1, DCHS2, DLC1, DNAH6, DST, EDIL3, EXOC4, FARP1, FAT1, FAT3, GSK3B, HARBI1, HRK, IQGAP2, ITGA1, ITGA6, KLC3, KRIT1, LRRD1, MDK, MKI67, MMP12, MMP13, MMP3, MPZL1, MYBPC3, MYO16, NT5E, OR4S1, PCDH7, PPP1R3B, PRKD3, PTPRJ, SAP30L, SFT2D2, SLMAP, SPC25, STK24, SUCLG2, TIMP2, TNXB, TRPM1, VASP, WNT3, WWOX, YAP1, ZNF12, ZNF408, ZNF592, ZYX

Column: Table_1.xlsx-AD-Unnamed_5
Caption: gene cluster containing the gene or process of interest can be extracted from the **Supplementary Data**  Click here for additional data file
Genes (38): ABCA7, ABI3, AP2A2, BIN1, BLOC1S3, C1QTNF4, CASS4, CD2AP, CD33, CELF1, CLU, EPHA1, EXOC3L2, FAM20C, FERMT2, FRMD4A, HDAC9, INPP5D, LTF, MEF2C, MS4A3, MS4A4A, MS4A4E, MS4A6A, MS4A6E, NME8, PICALM, PTK2B, RIN3, SEMA3C, SLC24A4, SORD, SORL1, TIAM2, TREM2, TREML2, TRIP4, ZCWPW1

Column: Table_1.xlsx-AD-Unnamed_6
Caption: gene cluster containing the gene or process of interest can be extracted from the **Supplementary Data**  Click here for additional data file
Genes (22): AFF1, ATM, CEP164, CKM, DDB2, ELL, ERCC1, ERCC2, FANCD2, GTF2H3, MAPK7, MARK4, MGMT, NUAK1, PMS1, POLN, PPP1R13L, RFC3, SIK1, STK11, TOP1, VRK3

Column: Table_1.xlsx-AD-Unnamed_7
Caption: gene cluster containing the gene or process of interest can be extracted from the **Supplementary Data**  Click here for additional data file
Genes (47): AKR7A3, AMBRA1, ARFGAP2, ARK2C, ATG13, ATXN7L1, BCAS3, BCL3, BIRC3, CCZ1B, COBL, CRADD, DCUN1D5, DMXL1, EFNA5, EGLN3, FAM124A, FMN2, FNBP4, FNIP1, GPR156, HESX1, IGSF21, KBTBD8, KCTD2, MADD, MAP4K4, MTHFD1L, PACSIN3, PEX16, PEX6, PLEKHG1, RELB, RNF144A, RNFT2, SLC2A9, SQSTM1, TDRD10, TFEB, TP53INP1, TSEN15, UBE2D2, UBE2L3, UBE2Q1, YDJC, ZNF320, ZPBP

Column: Table_1.xlsx-AD-Unnamed_8
Caption: gene cluster containing the gene or process of interest can be extracted from the **Supplementary Data**  Click here for additional data file
Genes (73): ADCY8, ADCY9, AKAP9, ANKRD31, ARHGAP20, CADM2, CAMK4, CCDC116, CCDC134, CEP63, CLDN18, CNTNAP2, CNTNAP5, CRHR1, CSMD1, DAPL1, DIP2C, DIRAS2, DISC1, DSCAML1, EFR3A, EPC2, GRIK2, GRIN2B, GRIN3A, GRIN3B, HPCAL1, HS1BP3, HTR7, IMMP2L, IQCK, JPH3, KANSL1, KAT8, KCNH8, KCNV2, KLHL4, KSR2, LINGO2, MACROD2, MPP7, MTCH2, NALF1, NCK2, NCS1, NEGR1, NEK10, NGRN, NKAIN2, NRXN3, NTM, OARD1, PCDH11X, PDE1A, PDE7B, PDZD2, PRRC2C, RASSF5, RBFOX1, RELN, RGL1, RRAS2, SASH1, SHANK2, SLC44A5, SLC6A3, SLC9A9, STK32B, SYNGAP1, TTLL7, VAT1L, VSTM2A, ZNF804A

Column: Table_1.xlsx-AD-Unnamed_9
Caption: gene cluster containing the gene or process of interest can be extracted from the **Supplementary Data**  Click here for additional data file
Genes (27): ACP2, ADAR, ADARB2, AHNAK, ARID1B, DROSHA, EDNRB, EGR1, FOSB, FOXE1, HMGA2, IRF2, IRF6, KDM3B, LIMS2, LIN28B, MECOM, MSRA, OPA3, PARVB, PPM1N, PPP1R37, REEP2, RTN2, SELENOO, SETBP1, STAU2

Column: Table_1.xlsx-AD-Unnamed_10
Caption: gene cluster containing the gene or process of interest can be extracted from the **Supplementary Data**  Click here for additional data file
Genes (49): AGBL2, ANGPT4, ANTXR1, ARRDC4, BANK1, BMPER, C1S, CBLC, CCR2, CCR3, CCR5, CCRL2, CR1, CR2, CXCL14, F2, FGF10, FST, FSTL5, GAB2, GABRG3, HBEGF, IGF1R, IL19, IL21, IL34, IL6, IL6R, IL9, LILRA5, LILRB2, LOC102723407, MAF, MCTP2, MS4A2, MSX2, NARS2, NR2F2, PAX5, PIK3C2G, PIK3R1, PLCG2, S1PR3, SELP, SHC3, SPI1, SYK, TTYH3, VAC14

Column: Table_1.xlsx-AD-Unnamed_12
Caption: gene cluster containing the gene or process of interest can be extracted from the **Supplementary Data**  Click here for additional data file
Genes (127): ACIN1, ALG13, ANP32B, ASPH, BAG3, BAG5, CALR, CAPS, CD109, CELF2, CLPTM1, CSDE1, DDX1, DDX3X, DEK, DHX15, DHX9, DNAJA3, DNAJB2, DNAJB4, DNAJC12, ERI3, FAM120A, FUBP1, G3BP2, GPATCH2, HDGF, HLA-A, HNRNPA1, HNRNPA2B1, HNRNPF, HNRNPH1, HNRNPH3, HNRNPK, HNRNPM, HSP90B1, HSPA12A, HSPA1B, HSPA2, HSPA4L, HSPA5, HSPA8, HSPB1, HSPB6, HSPB8, HSPD1, HSPE1, HTATSF1, HYOU1, IPO5, KBTBD11, KHSRP, KPNA3, KPNA4, LRRC59, LRRFIP1, LSM12, LSM8, LUC7L2, LUC7L3, MAN1B1, MAN2C1, MOGS, NEK7, NEK9, NONO, NT5DC3, NTMT1, NUP62, NUTF2, PAWR, PBLD, PCBP1, PCBP2, PDIA3, PDIA6, PDS5B, PPID, PRKRA, PRMT8, PRPF19, PRPF8, PTBP1, PTP4A2, PURA, RAE1, RANBP1, RANGAP1, RBM4, RBM4B, RIGI, RNH1, RNPS1, S100A1, SEC11C, SERF2, SFPQ, SGTB, SMC1A, SMC3, SMU1, SNRPB, SNRPD2, SNRPD3, SPCS1, SPCS2, SPEN, SRI, SRPK2, SRRT, SRSF2, SRSF3, SRSF7, ST13, STRAP, SYVN1, TARDBP, TMEM109, TNPO2, TNPO3, TPP2, TRAP1, UGGT1, UNC93B1, XPO1, XXYLT1, YTHDF3

Column: Table_1.xlsx-AD-Unnamed_13
Caption: gene cluster containing the gene or process of interest can be extracted from the **Supplementary Data**  Click here for additional data file
Genes (182): AAK1, ADIRF, AFAP1, AMPH, ANKFY1, ANKRD28, AP1B1, AP2A1, AP2A2, AP2B1, AP2M1, AP2S1, AP3B2, AP3D1, AP3M2, AP3S1, APPL1, APPL2, ARF5, ARFGAP1, ARFGAP2, ARFGEF2, ARFIP2, ARL1, ARL15, ARL3, ARRB1, ASAH1, ASAP1, ASAP2, ATG9A, ATP6AP1, ATP6AP2, ATP6V0A1, ATP6V0D1, ATP6V1A, ATP6V1B2, ATP6V1C1, ATP6V1D, ATP6V1E1, ATP6V1F, ATP6V1G2, ATP6V1H, ATP8A1, B3GALNT1, BLOC1S1, BPNT1, CALCOCO1, CCDC136, CDC50A, CDIPT, CEP170B, CLTB, CLTC, COBL, COPA, COPB2, CPD, CPNE3, CSMD2, CTSD, CTSZ, CYTH3, DNAJC6, DNM1, DNM2, DNM3, EEA1, EHD3, ELMOD1, EPHB6, EPN1, EPS15, EVI5L, GABARAPL1, GAS7, GGA1, GGA3, GM2A, GPR37L1, GRIPAP1, HGS, HMGN1, HMGN2, HMGN4, HMGN5, IDS, IMPA1, ISYNA1, ITSN1, ITSN2, KCNQ5, KIAA0319L, KIF13A, LAMP1, LAMP2, LAMTOR2, LHPP, LMTK2, LRRC8B, MAP1LC3A, MAP4K3, MON2, MPHOSPH6, MTM1, NCALD, NCDN, NECAP1, NECAP2, NIPSNAP1, NIPSNAP3A, NPC2, NRBP1, NUCB1, NUMB, NUMBL, OPTN, PACS1, PACSIN1, PACSIN2, PDCD6IP, PPIP5K1, PPIP5K2, PPM1H, PPP6R2, PPT1, PSAP, PTRHD1, RAB23, RAB35, RAB4B, RABEP1, RHEB, RPS6KA5, RRAGB, RUNDC3B, SAR1A, SCYL1, SEC24A, SEC24C, SEPTIN6, SERPINE2, SEZ6L2, SGIP1, SH3BGRL, SH3GL1, SH3GLB2, SLC30A3, SLC39A10, SLC6A17, SMAP1, SMAP2, SNAP91, SNX1, SNX10, SNX2, SNX30, SNX32, SORCS1, SORCS2, SQSTM1, STAM, STK32C, STON2, SYNJ1, TAOK1, TAOK2, TBC1D10B, TFRC, TOM1L2, TPD52, TPD52L1, TPD52L2, TPP1, UBQLN2, VAC14, VPS26A, VPS26B, VPS35, VPS8, VTA1, WDFY1

Column: Table_1.xlsx-AD-Unnamed_14
Caption: gene cluster containing the gene or process of interest can be extracted from the **Supplementary Data**  Click here for additional data file
Genes (481): AAMP, ABRACL, ACHE, ACTR10, ACTR1B, ADAM11, ADAM22, ADAP1, ADD2, AGAP2, AIFM3, AKAP5, AKAP7, AMER2, ANK2, ANK3, ANKRD24, ANKS1B, ANO6, APBA2, APEH, APLP1, APP, AQP4, ARC, ARHGAP23, ARHGAP26, ARHGEF2, ARL8B, ARMC8, ASTN1, ATL1, ATL2, ATP1A1, ATP1A2, ATP1A3, ATP1B1, ATP1B2, ATP2A2, ATP2B1, ATP2B2, ATP2B3, ATP2B4, BACE1, BAG6, BASP1, BRINP1, BRSK1, BRSK2, BSN, C2CD2, C2CD2L, C2CD4C, CA4, CACNA1A, CACNA1B, CACNA1G, CACNA2D1, CACNA2D3, CACNG2, CACNG3, CACNG8, CADM1, CADM2, CADM3, CADM4, CADPS, CADPS2, CALB1, CALB2, CALM1, CALM2, CALY, CAMK1, CAMK1D, CAMK2A, CAMK2B, CAMK2G, CAMK4, CAMKK1, CAMKK2, CAMKV, CAPZA1, CAPZA2, CASK, CASKIN1, CBLN4, CCK, CD99, CEND1, CHGA, CHI3L1, CHL1, CKAP4, CLASP1, CLASP2, CLIC1, CMBL, CNTN1, CNTNAP2, COL25A1, CPE, CPLX1, CPLX2, CPNE4, CPNE6, CPNE9, CRIP2, CRTAC1, CRYM, CTNND2, CUTA, DCLK1, DDAH1, DDAH2, DIRAS1, DLG1, DLG3, DLG4, DLGAP1, DLGAP2, DLGAP4, DMXL2, DPP10, DPP6, DYNC1I1, DYNC1I2, DYNC1LI1, DYNLL1, DYNLL2, DYNLT3, EFR3B, ELAVL2, EML3, EML6, EPB41L2, EPB41L3, ERC1, ESYT2, EXOC4, EXOC6, FABP7, FAM107A, FARP1, FBLN7, FBXL16, FBXL20, FGF12, FHAD1, FKBP1A, FKBP4, FRRS1L, FXYD6, FXYD7, GABBR1, GABBR2, GABRA1, GABRB1, GABRB2, GABRG2, GALNT1, GAP43, GFAP, GJA1, GJB6, GOLGA7B, GOPC, GPHN, GPM6B, GRIA1, GRIA2, GRIA3, GRIN1, GRM3, GRM8, GTF2I, HAPLN2, HCN1, HDHD2, HEBP2, HEPACAM, HOMER1, HOOK3, HPCA, HPCAL4, HTRA1, HVCN1, ICA1, IGLON5, IGSF21, IGSF9B, IL1RAP, IQSEC3, IRGQ, ITM2B, KANK2, KATNAL2, KAZN, KCNA1, KCNAB1, KCNAB2, KCNH1, KCNIP4, KCNJ4, KCNMA1, KCNQ2, KCNT1, KCTD12, KIF13B, KIF21A, KIF5A, KIF5B, KIF5C, KIFC2, KLC1, KLC2, KTN1, L1CAM, LANCL1, LGI4, LIN7C, LINGO1, LLGL1, LRFN5, LRRC40, LRRC4B, LRTM2, LSAMP, LY6H, LZTS1, MADD, MAGI2, MAGI3, MAN2A2, MAP1B, MAP1S, MAP2, MAP4, MAPRE2, MAPRE3, MAPT, MARK1, MCTP1, MECP2, MMRN2, MPDZ, MYO5A, NAPA, NAPB, NAPG, NBEA, NCAM1, NCAM2, NCAN, NCS1, NDRG2, NDRG4, NECAB1, NECAB2, NEFH, NEFL, NEFM, NEGR1, NELL2, NES, NFASC, NLGN2, NOS1, NPEPPS, NPPC, NPTN, NPTX1, NPTX2, NPTXR, NPY, NRCAM, NRIP2, NRN1, NRXN1, NRXN3, NSF, NTM, NTNG1, NTRK2, NUDT14, NUDT3, NWD2, NXPH1, OLFM1, OLFM2, OLFM3, OMG, OPCML, OSBPL3, OSBPL6, OSBPL8, OSBPL9, OXR1, PALM, PCDH8, PCDH9, PCLO, PCM1, PCP4, PCSK1, PCSK1N, PCSK2, PCYOX1L, PDE4D, PDZD2, PENK, PHYHIPL, PI4KA, PICK1, PLEKHA1, PLEKHO2, PLIN3, PLP2, PLXDC2, PPFIA3, PPFIA4, PREP, PRKG1, PRNP, PRRT2, PRRT3, PTAR1, PTPRD, PTPRF, PTPRS, PTPRZ1, PVALB, RAB10, RAB11B, RAB15, RAB18, RAB1A, RAB27B, RAB2A, RAB34, RAB3A, RAB3C, RAB3D, RAB3GAP1, RAB3GAP2, RAB6A, RAB9A, RALA, REEP2, REEP5, RFTN2, RIMBP2, RIMS1, RNPEP, RPH3A, RTN1, RTN3, RTN4, RTN4RL2, RUFY3, S100B, SATB2, SBF1, SCG2, SCG3, SCG5, SCN1B, SCN2A, SCN2B, SCN8A, SEZ6L, SHANK2, SHISA6, SHISA7, SIPA1L1, SLC12A4, SLC12A5, SLC1A3, SLC24A2, SLC25A14, SLC25A22, SLC39A12, SLC4A10, SLC4A8, SLC8A1, SLC8A2, SLC8A3, SLITRK4, SMPD3, SNAP23, SNAP25, SNAP29, SNCA, SNCB, SNCG, SNTA1, SORCS3, SPOCK3, SPON1, SPTAN1, SPTBN1, SPTBN2, SPTBN4, SRCIN1, SRR, SST, STARD10, STARD7, STMN1, STMN3, STX1A, STX1B, STX2, STX4, STXBP1, STXBP5L, SV2A, SV2B, SYNGAP1, SYNGR1, SYNGR3, SYNPR, SYP, SYT1, SYT12, SYT2, SYT7, TAC3, TACC2, TAGLN3, TANC2, TAX1BP3, TBC1D24, TBCB, TCP11L1, THSD7A, TJAP1, TMEM143, TMEM160, TMEM25, TMEM33, TMEM65, TMX1, TNFRSF21, TPBG, TPPP, TPPP3, TRAPPC6B, TRHDE, TTC7B, TTC9B, TTL, TTYH1, TTYH3, TUBA1A, TUBA1B, TUBA4A, TUBA8, TUBAL3, TUBB, TUBB2A, TUBB2B, TUBB3, TUBB4A, TUBB4B, TUBB6, UCHL1, UNC13A, VAMP2, VAPA, VAPB, VAT1L, VGF, VPS51, VPS52, VSNL1, VWC2, WDR26, WDR7, WFS1, ZNF787

Column: Table_1.xlsx-AD-Unnamed_15
Caption: gene cluster containing the gene or process of interest can be extracted from the **Supplementary Data**  Click here for additional data file
Genes (277): AADAT, ABHD10, ABHD12, ABHD14B, ABHD16A, ACAA2, ACAT1, ACAT2, ACLY, ACO2, ACSL1, ACSL3, ADH5, AGPAT1, AHCY, AHCYL1, AIP, AK1, AK5, AKR1A1, AKR1B1, AKR1C3, AKR7A2, ALAD, ALDH1L1, ALDH2, ALDH3A2, ALDH9A1, ALDOA, ALDOC, AMPD2, APOL2, APRT, ASNS, ASPNAT, ASS1, AUH, BBOX1, BCAT1, BCKDHB, BDH1, BDH2, BLVRA, BLVRB, BSCL2, C1orf198, C6orf136, CANT1, CBR1, CDK5RAP3, CHDH, CKMT1A, CLPTM1L, CMPK1, CNDP1, CNDP2, COMT, CPNE5, CRYL1, CS, DAGLA, DBT, DCXR, DDT, DHRS11, DHRS7, DLAT, DLD, ENO1, ENO2, ENO3, ENOPH1, ENTPD2, EPHX1, EPHX4, ESD, ETFA, ETFB, FABP3, FABP5, FADS2, FAH, FAHD1, FAM3C, FASN, FBP1, FDPS, FECH, G6PD, GAA, GALK1, GAPDH, GATM, GCDH, GCLC, GCLM, GDA, GGT7, GK, GLO1, GLOD4, GLRX, GLRX3, GLS, GLS2, GLUD1, GLUL, GMPPA, GMPR, GMPR2, GMPS, GNPDA1, GOT1, GOT2, GPD1, GPI, GPX1, GRHPR, GSR, GSS, GSTM2, GSTM3, GSTO1, GSTP1, GSTZ1, GUK1, GYG1, GYG2, HADHA, HADHB, HAGH, HEBP1, HECTD4, HK1, HMGA1, HMGCL, HMGCS1, HMGN3, HMOX2, HNMT, HPRT1, HSD17B4, HSDL2, IDH1, IDH2, IDH3A, IDH3B, IDH3G, ISOC1, KIAA0513, L2HGDH, LDHA, LDHB, LGALSL, LPCAT4, LPIN1, LRP11, LRRC73, MAOB, MDH1, MDH2, ME1, MGLL, MGST1, MGST3, MIF, MSRB3, MTAP, MTHFD1, MTHFD1L, NADK2, NAGK, NAMPT, NCEH1, NME3, NNT, NT5C, NT5C3B, NT5E, OGDH, OGDHL, OXCT1, PAFAH1B3, PAICS, PBXIP1, PCBD1, PCMT1, PDE1A, PDE1B, PDE2A, PDE4A, PDHA1, PDHB, PDHX, PDK2, PDK3, PDP1, PDXK, PDXP, PEPD, PEX5L, PFKFB3, PFKP, PGAM1, PGAM2, PGD, PGK1, PGLS, PGM1, PGM2, PGM2L1, PGM3, PHGDH, PHKB, PHYHD1, PKM, PLIN4, PMM1, PMVK, PNPO, PRDX1, PRDX2, PRDX5, PRDX6, PRPSAP2, PSAT1, PTGR1, PTGR2, PYGB, QDPR, RARRES2, RBKS, RENBP, RNMT, RPE, S100A16, SCCPDH, SDR39U1, SELENBP1, SEPHS2, SFT2D2, SHMT1, SIAE, SLC16A1, SLC1A4, SLC25A19, SLC25A27, SLC27A1, SLC27A4, SLC2A3, SLC6A9, SLC7A5, SMS, SOD1, SOD3, SORD, SPR, SUCLA2, SUCLG1, SUCLG2, TCEAL3, TDRD7, TKT, TMEM132D, TMLHE, TMT1A, TMX3, TMX4, TPI1, TRIM36, TSTD1, TXNDC17, TXNRD1, UFC1, UFL1, UGP2, VWA5A

Column: Table_1.xlsx-AD-Unnamed_16
Caption: gene cluster containing the gene or process of interest can be extracted from the **Supplementary Data**  Click here for additional data file
Genes (193): ABCB7, ACAD9, ACOT7, ACOT9, AFG3L2, AIFM1, APAF1, APOO, APOOL, ARMC1, ATAD1, ATAD3A, BCAP31, BCL2L2, BNIP3, CD99L2, CGREF1, CHCHD3, CHCHD6, CIAO1, CISD1, COA1, COA3, COA6, COA7, COQ3, COX18, COX4I1, COX5A, COX5B, COX6B1, COX6C, COX7A2, COX7A2L, COX7C, COXFA4, CYB5R1, CYC1, CYCS, DFFA, DHRS7B, DNAJC11, DNAJC19, DNM1L, FAM162A, FIS1, FKBP8, FUNDC2, GDAP1, GHITM, HACL2, HINT2, IMMT, ISCU, LETM1, LONP1, LRPPRC, LRRC75A, LYRM2, LYRM4, MAT2B, MCU, MECR, MFF, MFN2, MICU1, MIMS1, MPC1, MPC2, MT-CO2, MT-CO3, MT-ND1, MT-ND3, MT-ND4, MT-ND5, MTCH1, MTCH2, MTX1, MTX2, MTX3, NDUFA1, NDUFA10, NDUFA11, NDUFA12, NDUFA13, NDUFA2, NDUFA3, NDUFA5, NDUFA6, NDUFA7, NDUFA8, NDUFA9, NDUFAB1, NDUFAF4, NDUFAF5, NDUFAF7, NDUFB1, NDUFB10, NDUFB11, NDUFB3, NDUFB4, NDUFB5, NDUFB6, NDUFB7, NDUFB8, NDUFB9, NDUFC1, NDUFC2, NDUFS1, NDUFS2, NDUFS3, NDUFS4, NDUFS5, NDUFS6, NDUFS7, NDUFS8, NDUFV1, NDUFV2, NDUFV3, NFS1, NUBPL, NUDCD2, OPA1, OPA3, PARK7, PEX2, PGAM5, PHB1, PHB2, PLSCR4, PMPCA, PMPCB, POLRMT, PPOX, PTGR3, PTPMT1, RELL1, RHOT1, SAMM50, SCO1, SCO2, SDHA, SDHAF2, SDHB, SDHC, SFXN1, SFXN3, SFXN4, SFXN5, SLC22A23, SLC25A10, SLC25A11, SLC25A12, SLC25A3, SLC25A36, SLC25A4, SLC25A5, SLC25A6, SLIRP, SPG7, TAMM41, TECR, TIMM10, TIMM13, TIMM17B, TIMM21, TIMM22, TIMM44, TIMM50, TIMM8B, TMEM47, TMEM70, TMEM74B, TOMM22, TOMM40, TOMM5, TSPO, TTC19, TUSC2, UBR3, UQCR10, UQCRB, UQCRC1, UQCRC2, UQCRFS1, UQCRH, UQCRQ, VAT1, VDAC1, VDAC2, VDAC3, WDR13, ZP2

Column: Table_1.xlsx-AD-Unnamed_17
Caption: gene cluster containing the gene or process of interest can be extracted from the **Supplementary Data**  Click here for additional data file
Genes (195): AFF4, BABAM1, BBS9, BCAS3, BIRC2, BLTP1, C11orf68, CCT2, CCT4, CCT5, CCT7, CCT8, COMMD6, COPS4, COPS6, COPS7B, CUL3, DAP3, DDB1, DDHD1, DDI2, EARS2, EDF1, EEF1A1, EEF1A2, EEF1E1, EEF2, EIF3B, EIF4A1, EIF4A2, EIF4H, ETF1, FARSA, FARSB, FBXL18, FBXO2, GFM1, GNL1, GPS1, GSPT1, HID1, IARS2, KGD4, KLHL3, KPNA6, KPNB1, LARP1, LARS2, MKKS, MRPL1, MRPL11, MRPL12, MRPL14, MRPL15, MRPL17, MRPL19, MRPL2, MRPL24, MRPL3, MRPL30, MRPL32, MRPL37, MRPL38, MRPL39, MRPL40, MRPL41, MRPL43, MRPL44, MRPL45, MRPL47, MRPL48, MRPL9, MRPS15, MRPS18A, MRPS2, MRPS23, MRPS28, MRPS7, MRPS9, NBL1, NCLN, NEDD4L, NF1, NOMO1, NSFL1C, NUMA1, OTUB1, PARS2, PCDH1, PEBP1, PFDN4, PLEC, PPP1R9A, PSMA1, PSMA2, PSMA3, PSMA5, PSMA6, PSMA7, PSMB1, PSMB5, PSMC2, PSMC6, PSMD1, PSMD12, PSMD3, PSMD5, PSMD9, PSME1, PSMF1, PTCD3, RAN, RANBP6, RBBP4, RBBP7, RNF14, RPL10, RPL13, RPL18, RPL18A, RPL21, RPL23A, RPL24, RPL27, RPL27A, RPL28, RPL3, RPL31, RPL32, RPL34, RPL35A, RPL36A, RPL37A, RPL4, RPL5, RPL6, RPL7A, RPL8, RPL9, RPN1, RPS15, RPS15A, RPS16, RPS19, RPS2, RPS20, RPS25, RPS27A, RPS3, RPS3A, RPS4X, RPS5, RPS6, RPS7, RPS8, RPSA, RUVBL1, RUVBL2, SARS2, SERBP1, SH3PXD2B, SMARCA1, SOD2, SPRED3, SRP9, STUB1, TPT1, TRRAP, TSFM, TTC8, TUFM, UBA1, UBA6, UBC, UBE2I, UBE2L3, UBE2N, UBE2V1, UBE2V2, UBE4B, UBL4A, UBL7, UBQLN1, UBXN6, UCHL5, USP15, USP32, USP47, USP5, USP7, VBP1, VCP, WBP2, WNK2, YARS2

Column: Table_1.xlsx-AD-Unnamed_18
Caption: gene cluster containing the gene or process of interest can be extracted from the **Supplementary Data**  Click here for additional data file
Genes (445): ABI2, ABLIM1, ABLIM2, ABR, ACAN, ACTB, ACTBL2, ACTG1, ACTN1, ACTN2, ACTN4, ACTR2, ACTR3, ACTR3B, ADAM10, ADCY1, ADCY9, ADCYAP1R1, ADD3, AGK, AGRN, AHNAK, AKAP12, AKT3, ALCAM, ALOX5, ANXA1, ANXA2, ANXA4, ANXA5, APBB1IP, ARHGAP39, ARHGAP44, ARHGDIA, ARL6IP4, ARPC1A, ARPC1B, ARPC4, ARPC5, AVL9, AXL, B3GNT2, BAIAP2, BANF1, BCAP29, BRAF, BSG, CAP1, CAP2, CAPG, CAPN1, CAPN2, CAPNS1, CCNY, CD200, CD44, CD47, CD81, CDC42, CDC42BPA, CDC42BPB, CDH1, CDH10, CDH13, CDH18, CDH2, CDH20, CDH4, CDH6, CDH8, CDH9, CDK5, CDKN1B, CLDN10, CLIC4, CNN3, COL18A1, COL4A1, COL4A2, COL5A1, COL6A2, CORO1A, CORO2B, CORO6, COTL1, CRELD1, CRK, CRKL, CRMP1, CROCC, CSK, CSMD3, CSNK1A1, CSNK1D, CSPG5, CSRP1, CTHRC1, CTNNA2, CTNND1, CYFIP1, CYFIP2, CYP4X1, DBNL, DCN, DGKG, DGKH, DGKI, DGKQ, DGKZ, DKK3, DMD, DMTN, DOCK2, DOCK3, DPM3, DPYSL3, DPYSL4, DST, DSTN, DTNA, DUSP3, EFNA3, EGFR, ENDOD1, ENSA, EPHA4, ERLIN2, EVL, EZR, FAM131B, FBLN1, FBXO41, FERMT2, FERMT3, FHL1, FLNA, FLNB, FLNC, FLT1, FMNL2, FN1, FNTA, FOXO1, FSCN1, FSD1, FYN, GAB1, GBP5, GDAP1L1, GFRA2, GNA11, GNA13, GNAI1, GNAI2, GNAI3, GNAO1, GNAQ, GNAZ, GNB1, GNB3, GNB4, GNB5, GNG12, GNG3, GNG4, GPC4, GPNMB, GPR107, GPR158, GRB2, GSK3A, GSK3B, GSN, HLA-DRB1, HMGB1, HPCAL1, HRAS, HS6ST1, HS6ST3, HSPG2, ICAM1, ICAM5, IGBP1, IGFBP5, IGFBP7, IGLL5, IGSF8, IL6ST, ILK, INPP1, IQGAP2, ITGA3, ITGA6, ITGA7, ITGAV, ITGAX, ITGB1, ITGB2, ITGB4, ITGB8, ITPKB, KALRN, KIAA0930, KIAA1549, KRAS, LAMA5, LAMB2, LAMC1, LANCL2, LCMT1, LCP1, LETMD1, LGALS1, LGALS3, LIMA1, LMBRD2, LMNA, LMNB2, LMTK1, LPP, LRP1, LRRC57, LSP1, LTA4H, LZIC, MACF1, MACROD1, MAP2K1, MAP2K2, MAP2K4, MAP2K6, MAP3K10, MAP3K20, MAP7D1, MAPK1, MAPK15, MAPK3, MAPK8, MARCKSL1, MATN2, MDK, MEGF9, MICALL2, MLC1, MLIP, MOB1B, MPRIP, MSN, MTMR7, MTSS1, MYH10, MYH7B, NCKAP1, NCKIPSD, NEBL, NEO1, NGEF, NHEJ1, NHERF1, NID1, NID2, NOTCH2, NRAS, NTN1, NTRK3, NUAK1, NUCKS1, PADI2, PAK1, PAK4, PALLD, PARVA, PARVB, PDCD10, PDLIM3, PDLIM4, PDLIM5, PDZRN3, PEA15, PFN1, PFN2, PHACTR1, PIN1, PIP4K2B, PIP4K2C, PIP5K1C, PITHD1, PITPNA, PLCB1, PLCD1, PLCD3, PLCL2, PLEKHA7, PLXNA1, PLXNA2, PLXNA4, PLXNB1, PLXNB2, POMGNT1, POTEE, POTEJ, PPEF1, PPIA, PPME1, PPP1CA, PPP1CB, PPP1R1B, PPP1R7, PPP1R9B, PPP2CB, PPP2R1A, PPP2R2A, PPP2R2C, PPP2R5B, PPP2R5D, PPP2R5E, PPP3CA, PPP3CB, PPP3R1, PPP5C, PRKAA1, PRKAB1, PRKAB2, PRKACA, PRKACB, PRKAR1B, PRKAR2A, PRKAR2B, PRKCA, PRKCB, PRKCD, PRKCE, PRKCG, PRUNE2, PSD3, PTGFRN, PTK2B, PTPN11, PTPN9, PXN, R3HDM2, RAC1, RAP1GDS1, RAP2A, RAPGEF1, RAPGEF4, RAPH1, RASA2, RASAL1, RASAL2, RASGRF1, RASSF8, RDX, RFTN1, RGCC, RGMB, RGS14, RGS7, RHOB, RHOC, RNF214, ROCK1, ROCK2, RPS6KA2, RRAS2, RSU1, S100A10, S100A11, S100A6, SAMD14, SAMHD1, SCAI, SCIN, SCRIB, SCRN1, SCRN3, SDC2, SDC4, SEMA7A, SERPINF1, SERPINI1, SFN, SFRP1, SHD, SIRPA, SLC3A2, SLC9A1, SLK, SMAD4, SMOC1, SNTB1, SORBS3, SPOCK2, SPP1, STAT3, STAT6, STK10, STK24, SWAP70, SYNE1, SYNM, SYNPO, TESC, TGFBR3, THY1, TIAM2, TIMP2, TIPRL, TJP1, TJP2, TLN1, TLN2, TMEM63B, TMOD3, TMPO, TNC, TNR, TNS1, TNS3, TPM3, TPM4, TRAF2, TRIM9, TRIO, TRIP6, TTPAL, TWF2, UTRN, VASN, VCAN, VCL, VIM, WASF1, WASF3, WDR1, YES1, YWHAB, YWHAE, YWHAG, YWHAH, YWHAQ, YWHAZ, ZC3HAV1, ZNF185, ZYX

Column: Table_1.xlsx-AD-Unnamed_19
Caption: gene cluster containing the gene or process of interest can be extracted from the **Supplementary Data**  Click here for additional data file
Genes (55): A1BG, ABCG1, AFM, AHSG, ALB, APCS, APOA2, APOD, APOE, APOH, AZGP1, B2M, C1QA, C1QBP, C1QC, C3, C4A, C4B, CA2, CD59, CLEC3B, CLU, CP, CPB2, CSTB, CYGB, CYP46A1, DBI, F5, FCGBP, FTL, GC, HPX, HSD11B1, KIAA1549L, KLKB1, KNG1, LRG1, PON1, PTGDS, RBP1, SCARB1, SEC14L2, SERPINA1, SERPINA3, SERPINA4, SERPINA5, SERPINA6, SERPINB6, SERPINC1, SERPINF2, SERPING1, SLC25A18, TF, TTR

Column: Table_1.xlsx-AD-Unnamed_21
Caption: gene cluster containing the gene or process of interest can be extracted from the **Supplementary Data**  Click here for additional data file
Genes (39): AP3B1, APP, BACE1, BIN1, BLID, CELSR2, CLU, CLUH, DAAM2, DNM2, EFCAB6, GAK, GALNT18, GALNT2, GAS7, GCNT1, HAS3, HIP1, HIP1R, HPS4, ITM2C, KIF26B, M6PR, MFF, MYBPHL, MYH10, MYO1E, NMBR, PGBD5, PSRC1, PSTPIP1, RBM33, RIT1, SAMD11, SEC14L1, SORL1, SORT1, ST3GAL5, ST6GAL1

Column: Table_1.xlsx-AD-Unnamed_22
Caption: gene cluster containing the gene or process of interest can be extracted from the **Supplementary Data**  Click here for additional data file
Genes (76): AP1G2, ARTN, ATP11A, ATRNL1, B3GAT1, CARD11, CD22, CD4, CYBA, DLST, DOCK8, DOK3, EDNRB, ERLIN2, FAM20C, FAS, FGF1, FGF5, FGFR2, FIG4, FRS2, GRB2, HFE, HLA-A, HLA-B, HLA-DOA, HLA-DPB1, HLA-DQA1, HLA-DQB1, HLA-DRB1, HLA-E, HLA-F, ICOSLG, IFIT1, IFIT1B, IL17C, INPP5A, IRF2, KL, LIME1, LRBA, LRRFIP1, LSP1, LY6E, MAP4K1, MDK, MGRN1, MTMR6, NCAM1, PARP12, PIP4K2A, PLA2R1, PLCB2, PLCG1, PSORS1C1, RAB4A, RNF39, RNF5, S1PR4, SCIN, SH3BP5, SH3PXD2A, SKAP1, ST8SIA4, SVIL, SYNJ2, TAP1, TAP2, TAPBP, TMC6, TNRC18, TRIM31, VAC14, WDR81, XAF1, ZNF365

Column: Table_1.xlsx-AD-Unnamed_23
Caption: gene cluster containing the gene or process of interest can be extracted from the **Supplementary Data**  Click here for additional data file
Genes (132): ALDH16A1, ANK1, ANKS1B, APBA1, ARCN1, ARHGAP32, ARMC10, ARPP21, ASIC2, ASIC4, ATP2B2, BAIAP2, BBX, C19orf12, CADM1, CAMK2A, CELF2, CELF4, CFAP276, CLVS1, CNTN2, CNTN5, CNTNAP1, CNTNAP4, COG2, COG6, CPLX1, CPLX2, CPNE9, CTNND2, CUX1, DLG2, DLGAP2, DPP10, DPP6, ERBB4, GABRB1, GABRG1, GAL3ST1, GLDN, GOLT1A, GPR37L1, GRID1, GRIK4, GRIN2A, GRIN2B, GRIN2C, GRM7, HOMER2, HPCAL4, IGSF9B, IMMP2L, KCNAB2, KCNC1, KCNC4, KCNG2, KCNH7, KCNK13, KCNK9, KCTD2, LRIG1, LRRTM1, LRTM2, MACROD2, MAG, MAN1C1, MBNL2, MBP, MOBP, MPPED1, MYBPC2, MYBPH, NAPG, NFASC, NPTX1, NRG2, NRXN3, NTM, NTSR2, NXN, NXPH1, OPCML, OXGR1, PICK1, PID1, PPP1R9A, PRR18, PRUNE2, PSD2, RBFOX1, RBFOX3, RBP7, SCN4B, SCN8A, SHANK2, SHISA7, SIPA1L1, SLC24A2, SLC35F3, SLC6A1, SMIM2, SMIM21, SPTBN1, SRRM4, ST8SIA2, STMN1, STX2, STX8, SYNGR3, TANC1, TCP11, TDRP, THUMPD1, TMEM145, TMEM151B, TMEM178B, TMEM235, TMEM244, TMEM59L, TMEM81, TMPRSS13, TSNARE1, TTC22, UNC13A, VSTM2B, WWOX, ZMAT4, ZNF184, ZNF236, ZNF407, ZNF536, ZNF804B

Column: Table_1.xlsx-AD-Unnamed_24
Caption: gene cluster containing the gene or process of interest can be extracted from the **Supplementary Data**  Click here for additional data file
Genes (75): AARS2, ACYP2, ADA, ADARB2, AJAP1, ALPP, APRT, AQP1, AQP12A, ASS1, ATP11B, ATPAF1, CAMTA1, CDA, CIMAP1B, CLCN7, COA6, DIP2C, ETV5, FARS2, FDXR, GAPDHS, IBA57, ISCU, KLHDC7B, LAP3, LDHC, MSRB2, MT1G, MTCH2, NDUFA12, NMRAL1, OAT, PAQR6, PFKL, PGAM1, PHB2, PKIG, PPT2, PRAME, PRRT1, PRTFDC1, PTPRN2, PYGL, RASSF2, RWDD2B, SARS2, SCO2, SLC16A3, SLC16A8, SLC23A2, SLC25A19, SLC31A2, SLC37A1, SLC4A2, SNX19, SNX29, SPG7, TAPT1, TECPR2, TMEM51, TPK1, TPRKB, TRAPPC10, TRAPPC12, TRIM10, TRIM40, TSPAN1, TYMP, UMPS, VARS2, ZHX3, ZMYND11, ZNF709, ZNF790

Column: Table_1.xlsx-AD-Unnamed_25
Caption: gene cluster containing the gene or process of interest can be extracted from the **Supplementary Data**  Click here for additional data file
Genes (97): AACS, ABCC4, ABCG1, ADIPOR2, ADO, AGPAT1, AGPAT3, AGRP, ALOX5, APOB, AVP, BHLHE40, BMAL1, CALCB, CASKIN2, CCK, CH25H, CHST11, CSNK1E, CYB5A, CYP2E1, DGKD, EBF2, ELOVL1, ELOVL2, ELOVL3, EQTN, EXTL1, FAM110B, GALK2, GNRH1, GPR12, GPR26, GPR6, GPR84, GPR85, GPX2, GSTP1, HLF, HS3ST5, HS6ST1, HSD11B1, IDI1, IFNAR2, IFNK, INSIG1, IRS2, JAK3, KLF14, KLF7, LACC1, LEP, LIPA, LTA4H, MED27, MGST2, MOB3B, MPZL2, MPZL3, NR1H3, NR1H4, OSMR, OXT, PCYT2, PDZK1IP1, PGS1, PLD1, PLIN1, PRDM16, PRDM2, PTPRF, RALGPS1, RHCG, RIPK4, RORA, SCD, SLC15A2, SLC15A4, SLC35B3, SLC6A6, SLCO3A1, SLCO4A1, SOCS3, SPATA20, SREBF1, TACR3, TBXAS1, TEF, TMEM132B, TMEM132D, TMEM171, TMEM26, TMTC1, TPST1, UST, VAPA, ZNF264

Column: Table_1.xlsx-AD-Unnamed_26
Caption: gene cluster containing the gene or process of interest can be extracted from the **Supplementary Data**  Click here for additional data file
Genes (104): ABLIM1, AGAP2, AKAP12, AKAP13, AMER2, APC2, ARHGAP21, ARHGAP29, ARHGEF10, ARHGEF10L, ARHGEF16, ARHGEF17, ARHGEF2, ARHGEF25, ARHGEF3, ARHGEF4, ARHGEF7, ARID3B, ARL4A, BLK, BTNL9, C14orf180, C1orf216, CAMKK2, CCSAP, CD300LG, CDK20, CHN2, CLN8, CNDP1, CPVL, CYTH1, DAB2IP, DCC, DCLK2, DOCK1, DOCK10, DOCK5, DOCK9, DPY19L3, DSCAML1, EFNA5, EFNB2, ELMO1, EPHA4, EPHB2, EZR, FRMD4A, FRMD4B, GIT1, GRK5, HRNR, IQSEC1, KAZN, KIAA1217, KIDINS220, KIRREL3, KLK7, LRPAP1, LRRC4, MCTP1, METRNL, MTCL2, MYO10, MYO9B, NGEF, NKAIN3, NKAPL, NTN1, NTNG1, NTNG2, PDE3B, PLEKHG5, PLXNB1, PODXL, PPL, PREX1, RAP1GAP, RAPGEF1, RASD2, RHOB, RHOU, ROGDI, SDK1, SDK2, SEMA4A, SEMA4C, SEMA4D, SEMA6A, SLIT2, SLIT3, SORBS2, SPATA13, SRGAP1, SRGAP3, TMEM163, TMTC4, TRAM1, TRAM1L1, TTLL11, UNC5C, VEZF1, ZC3H12D, ZNF681

Column: Table_1.xlsx-AD-Unnamed_27
Caption: gene cluster containing the gene or process of interest can be extracted from the **Supplementary Data**  Click here for additional data file
Genes (84): ADAMTS14, ADAMTS16, ADAMTS17, ADAMTS2, AGK, ANGPTL2, AOAH, APCDD1, ATF6B, ATG12, ATG16L1, ATG16L2, ATG7, CAMK1G, CAMP, CLMN, COL19A1, COL23A1, COL4A3, COMP, DUSP7, EXPH5, F10, FBLN2, FBLN5, FN1, GK5, GP1BB, HS1BP3, IRAK4, ITGB4, ITGB5, ITIH5, ITPRIP, ITPRIPL2, JAM2, LAMB3, LBP, LGALS3, LMLN, LMNA, LOXL3, LYSMD2, LYVE1, MADCAM1, MARK3, MDGA1, MGAT5, MYRIP, NAA20, NACC2, NPAT, P4HB, PDGFA, PEBP1, PGLYRP1, PLAT, QKI, RIN2, RNF130, S100A14, SASH1, SERPINI1, SLC1A7, SLC43A2, SLC44A2, SLC6A12, SND1, SPOCK1, STRBP, SUN2, TDRD10, TECPR1, THBS2, TLR4, TMEM102, TMX4, TNR, TNXB, TRAK1, UBE2G2, VWF, ZCCHC2, ZNF469

Column: Table_1.xlsx-AD-Unnamed_28
Caption: gene cluster containing the gene or process of interest can be extracted from the **Supplementary Data**  Click here for additional data file
Genes (61): ABCC8, ABCC9, ADCY2, APAF1, ATP1A2, BCL2, BCL2L10, BNIP3, BOK, CACNA1B, CACNA1C, CACNA1D, CACNA2D3, CACNA2D4, CACNB4, DIO3, ENDOG, FXYD1, FXYD2, FXYD4, FXYD7, GABBR1, GJD4, GLP2R, GNAS, GNG2, GNG7, IER3, ITPR1, JAKMIP3, JPH3, KCNE1, KCNJ13, KCNJ3, KCNN3, KCNN4, MEST, NINJ2, OR13G1, PEG3, PHACTR3, PLEKHB1, PPP1CC, PPP1R11, PPP2R2A, PPP2R2C, PPP2R5C, PRKAR1B, RIMBP2, RSU1, STIM1, STK32C, TBC1D13, TRIM26, TRPM8, TSHR, URI1, VGLL4, VIPR1, ZFHX3, ZNF385A

Column: Table_1.xlsx-AD-Unnamed_29
Caption: gene cluster containing the gene or process of interest can be extracted from the **Supplementary Data**  Click here for additional data file
Genes (163): AGAP1, ALDH1A1, ANKRD11, ARHGAP26, BARHL2, BCL11A, BEND6, BMI1, BOC, BRD2, BTBD9, CAPN10, CBFA2T3, CBX4, CBX5, CDH4, CHD3, CHD7, CLDN14, CRYBB1, CTNNA2, CUL1, CUX2, DIP2B, DLL1, DMAP1, DNER, DUSP6, DYRK1A, EGLN3, EGR2, EGR3, EN2, EP400, ETV6, EYA1, EYA2, FAM53B, FBRSL1, FBXO2, FBXW7, FBXW8, FOS, FOXC1, FOXF1, FOXK1, FOXO1, FZD10, GADD45B, GBX2, GLI2, GREB1, GYPC, HDAC2, HDAC4, HDAC9, HEY2, HILPDA, HIVEP3, HMOX2, HOXA1, HOXA2, HOXA3, HOXA4, HOXA5, HOXC10, HOXC4, ING1, ING4, IRX3, IRX4, KDM1A, KDM2B, KDM4B, KDM4C, KLF6, KRT12, LHX2, LMX1B, LYL1, MAB21L2, MAFB, MAFF, MAML3, MAMSTR, MEF2C, MEF2D, MEIS1, MPC1, MXI1, MYCN, MYT1L, NAV2, NBEA, NFATC1, NKX2-2, NKX2-5, NOTCH1, NPAS3, OLIG2, ONECUT1, OTX1, PAX5, PAX6, PAX8, PBX3, PHF21B, PKNOX2, PKP4, PNMT, POU3F2, PRDM1, PROM1, PROX1, PTF1A, RBM15, RBPJ, RCAN3, RCOR1, RELL1, RFPL2, RPS6KA2, SALL1, SFMBT2, SH3D19, SIM2, SIRT2, SIX3, SLC37A3, SLC41A2, SMUG1, SNTG2, SOX1, SOX2, SOX9, SSBP3, STRA6, SUDS3, TBL1XR1, TBX15, TCF4, TCF7L2, TET2, TFAP2E, TFCP2L1, TIAM2, TLE4, TMEM161B, TMEM184B, TNRC6C, TP53I13, TWIST2, VAX2, WNT5B, ZBTB17, ZFP42, ZFYVE21, ZIC1, ZIC4, ZNF391, ZNF423, ZNF444, ZNF521
